Source: Rummagene, which extracts columns of genes from supplementary tables. Genes are given as human symbols even where the study used another organism, and not in the table's order.

Genes (32): ARID4B, BMP2, BMP4, BMP7, BMPR1A, CTNNB1, EPHB4, FGFR2, GLI1, GLI2, GLI3, GSC, HDAC9, HOXA9, KMT2A, NANOG, NKX2-5, PHC2, POU4F1, POU4F2, POU5F1, RNF2, SHH, SMO, SOX2, SPRY1, STAT3, TGFB1, TNF, WNT1, WNT11, WNT3A
Column: ehp.1307297.nxml--Differentiation_day_activation_state
Caption: 18–20 had significant p-values. When these were ranked by z-score, two groups were evident (**Table 1**)  Predicted activation state of upstream transcriptional regulators in TCDD-treated AHR-positive differentiating ES cellsDay 5InhibitedBMP2BMP4FGFR2GLI2HedgehogMLLNFκBNKX2-5SHHTGFB1TNFWNT1WNT3AActivatedPOU5F1RNF2SOX2Day 8BMPR1ACTNNB1EPHB4STAT3TretinoinWNT11PHC2POU4F1POU4F2Day 11BMP7GLI3HOXA9SMONANOGOCT4Day 14ARID4BGLI1GSCHDACmiR-34a-5pSPRY1

Paper: PMC3855521
